Source: Rummagene, which extracts columns of genes from supplementary tables. Genes are given as human symbols even where the study used another organism, and not in the table's order.

Genes (7): LMNA RUVBL2 HNRNPM HRNR H4C1 DNAJB1 TP53
Column: fcell-13-1561540.nxml-TABLE_1-Gene_names

Paper: PMC11925928
